Paper: PMC9723344
Source: Rummagene, which extracts columns of genes from supplementary tables. Genes are given as human symbols even where the study used another organism, and not in the table's order.

Column: Table_2.docx-0-PG_GeneId; Table_2.docx-1-PG_GeneId; Table_1.docx-8-PG_GeneId; Table_1.docx-9-PG_GeneId
Caption: between the PASI score and three proteins (TFRC, IMPDH2, KRT2) in both groups ( **Table S2**)  Click here for additional data file
Genes (27): AHSG, ALB, AMBP, ARG1, COL3A1, COL5A1, COL6A5, F2, GC, HSP90AB1, IMPDH2, KRT2, LGALS3, MYLK, PERP, PSMA2, S100A7, S100A8, S100A9, SERPINF1, SERPINF2, SOD2, STAT1, TF, TFRC, THBS1, TYMP

Column: Table_1.docx-0-GENE_Names
Caption: normalize in the early stage than in the late stage in both groups ( **Table S1**)  Click here for additional data file
Genes (119): ACAP2, AFG2B, AGT, AHSG, AIDA, ALAD, ALB, ALDH1B1, AMBP, ANK1, AOC2, APOA1, APOC1, AQP5, ARFRP1, AZGP1, BFSP2, BLOC1S1, BPGM, C6, C8B, CA2, CAB39L, CAT, CD1C, CIROP, CLEC3B, CNN3, COL21A1, COL3A1, COL4A1, CPQ, CREBRF, CST6, DDR1, DMAC2L, DNM1, DPH1, DSEL, ECM1, FABP4, FASTKD3, FETUB, FKBP7, FLG2, FRMPD1, FRMPD4, GC, GHDC, GPNMB, GSTT1, HBA2, HBB, HBD, HBG1, HBQ1, HNMT, IGFBP6, IGLL5, IMPACT, ITGA2B, ITIH4, KNG1, KRT77, LRRC17, MAP1A, MFGE8, MPRIP, MST1, NEGR1, NPAT, PADI2, PARVB, PCOLCE, PEA15, PFAS, PHKB, PIP, PLD1, PLEKHG4, PLPP3, PON1, PPBP, PRDX2, PRELP, PRPF39, PRRC2B, PRXL2A, PSAPL1, PTGER3, PTPRS, RAB35, RBP4, RCSD1, RICTOR, ROCK1, RPIA, RYR1, S100A1, SELENBP1, SEMA5B, SERPINA12, SERPINA4, SERPINC1, SERPINF2, SERPING1, SLC29A1, SLC2A4, SLCO5A1, SNTB1, SORBS1, STK39, SUSD2, TF, THBS4, THOC5, TPM2, TRIOBP, VPS13B

Column: Table_1.docx-1-GENE_Names
Caption: normalize in the early stage than in the late stage in both groups ( **Table S1**)  Click here for additional data file
Genes (79): ABHD10, ADH1B, AFM, ALDH1A1, APOM, ARHGAP10, ARL2, CACNA1F, CADM3, CD70, CDC40, CDKN2C, CEACAM8, CLPP, CLYBL, COL6A6, COLGALT1, CRLF2, CRYAB, CTBS, DAG1, DNMT3A, EMILIN2, EPHA2, FAT2, FBXO2, FBXO45, GGH, GPKOW, H1-10, HMGN4, HPCAL1, HSPB6, HTT, INTS4, KDM3B, KLKB1, KRT19, LYVE1, MMUT, MPO, MTA3, NANS, NBEAL2, NMT1, OBSCN, ORM1, PCDH11X, PCYOX1L, PFKFB2, PML, PPP4R3A, PRDX6, PRSS1, PTK7, PTPA, RAI14, RFTN1, RNASE1, RNF31, S100B, SCGB1D2, SELENOM, SGCG, SLC9C1, SLIT3, SNRPD1, SNX17, SYNPO2, TAOK3, TFAP2A, TNIK, TSLIG1, TTC39A, UBE3C, WDFY1, WDFY4, ZNF33B, ZYG11B

Column: Table_1.docx-2-GENE_Names
Caption: normalize in the early stage than in the late stage in both groups ( **Table S1**)  Click here for additional data file
Genes (33): ABCA12, AFAP1L2, AKR1B10, CYP4F12, DDX60, DSC2, FABP5, FDFT1, GSTA4, HAT1, HECTD3, IFIT3, ISG15, KRT16, LITAF, MX1, NAA10, NAMPT, NSDHL, OAS2, RFC2, RIGI, S100A2, S100A7, S100A8, S100A9, SAMD9, SDCBP2, SERPINB13, SLC27A4, STAT1, TRIM16, TYMP

Column: Table_1.docx-3-GENE_Names
Caption: normalize in the early stage than in the late stage in both groups ( **Table S1**)  Click here for additional data file
Genes (25): ASPM, ATXN2L, BROX, CEBPZ, CLIC4, COG8, CYP7B1, ECI1, EXOSC9, FASTKD4, FGD6, LGALS9, LY6G6C, MAVS, MED1, NOP9, PREB, PTPRA, RFC5, RIC8A, RNF25, RPS6KA4, SEC16A, SIRT2, TOMM22

Column: Table_1.docx-4-GENE_Names
Caption: normalize in the early stage than in the late stage in both groups ( **Table S1**)  Click here for additional data file
Genes (68): ACAP2, ADARB1, AIDA, AKAP12, ARHGEF17, ARL6IP5, AZGP1, BLMH, CAT, CD81, CDKN2A, CELSR2, CFD, CLDN1, CLEC3B, CNN3, CNTN1, COL3A1, COL4A1, COL5A1, CPQ, CREBRF, CST6, CTSV, CUTA, DDR1, DLG1, DSEL, EPHA2, FABP4, FADS2, FLG2, FNDC1, GGH, GYPA, HTT, IL37, KLHDC1, KLK5, KPLCE, KRT2, KRT76, KRT77, KRT79, LIPF, MAP1A, MST1, NANS, PEA15, PFAS, PFN2, PLIN1, PRELP, PRTG, PSAPL1, RBP4, SCRN2, SERPINA12, SGSH, SLC13A3, SORBS1, TIMP3, TK2, TPM2, TRDMT1, VPS13A, WDR87, ZMYM2

Column: Table_1.docx-5-GENE_Names
Caption: normalize in the early stage than in the late stage in both groups ( **Table S1**)  Click here for additional data file
Genes (62): ALAD, ANKS1A, APOA1, ATG2B, ATG7, BTAF1, C7, CD70, CDKN2C, CLYBL, COLGALT1, CTSZ, CWC22, FAHD1, FASTKD3, GALNT1, GHDC, GPKOW, GPNMB, GPX3, GRIPAP1, H1-10, HBQ1, HINT2, HLA-DPA1, HMGCL, HMGN4, HPCAL1, IDH3G, IMPACT, INA, KDM3B, LAMTOR3, LARP4B, LCP2, MED4, MMUT, NPHS1, NQO2, PARVB, PCDH11X, PFDN1, PFDN5, POTEI, PRDX6, PSMB6, PUM1, RAD21, RBM15, SF3B6, SLC66A3, SLIT3, SNX17, STK39, TAOK3, THBS4, THOC5, UBE3A, VIRMA, WDFY4, WDR81, ZPR1

Column: Table_1.docx-6-GENE_Names
Caption: normalize in the early stage than in the late stage in both groups ( **Table S1**)  Click here for additional data file
Genes (17): AKR1B10, CYP4F22, DDX60, DSC2, FLT4, KRT16, MX1, NAMPT, OAS2, PITRM1, S100A2, S100A8, S100A9, SERPINB3, SERPINB4, SLC3A2, TYMP

Column: Table_1.docx-7-GENE_Names
Caption: normalize in the early stage than in the late stage in both groups ( **Table S1**)  Click here for additional data file
Genes (7): AAMDC, ABLIM1, DNAJA2, ECI1, SPRR1B, SRSF2, YME1L1
